Paper: PMC4255800
Source: Rummagene, which extracts columns of genes from supplementary tables. Genes are given as human symbols even where the study used another organism, and not in the table's order.

Column: phy2-2-e12169.nxml--Targeted_gene
Genes (14): ERN1 OCA2 HERPUD1 EIF2AK3 DDIT3 ATF6 SGK1 TSC22D3 EDEM1 TNF ATF3 AQP2 AR XBP1
